Paper: PMC3418236
Source: Rummagene, which extracts columns of genes from supplementary tables. Genes are given as human symbols even where the study used another organism, and not in the table's order.

Column: pone.0043223.s006.docx-0-Gene_Name
Caption: presented as the means of triplicate samples ± SD. Primers used were listed in **Table S3**  Primers used for the real-time PCR. (DOCX)  Click here for additional data file
Genes (5): CDK13, RMDN1, RPS18, CENPF, GMNN

Column: pone.0043223.s004.docx-0-Gene
Caption: four genomic regions (1q21–41, 6p21.2–24.1, 7p13 and 8q13–23) in primary HCC samples (Figure 1; **Table S1**)  SNP-based detection of gene amplification in primary hepatocellular carcinomas. (DOCX)  Click here for additional data file
Genes (33): SPTA1, H1-6, RMDN1, LAMC1, GMNN, NOTCH4, CNGB3, HHAT, HLA-DQA1, ZNF184, PKHD1L1, TRPA1, ZNF165, CCDC181, SWT1, PRG4, CENPF, TSBP1, SERPINC1, BAG6, PRRC2C, COL11A2, PLA2G7, LRRCC1, ZSCAN26, EDN1, ZSCAN9, MATN2, BTN2A1, RAD54B, STMN2, DDR1, CDK13
